Paper: PMC11101681 (part 17 of 25)
Source: Rummagene, which extracts columns of genes from supplementary tables. Genes are given as human symbols even where the study used another organism, and not in the table's order.

Column: mmc10.xlsx-SAINT_NT_ASF1A_vs_HEK293-PreyGene; mmc10.xlsx-SAINT_NT_Analysis_ASF1A_vs_NLS-PreyGene; mmc10.xlsx-SAINT_ASF1A_NT_Results_interact-PreyGene
Genes (1798): BOP1 KRT18 DDHD1 POLR2B PPP2R5D SFXN1 AFDN SCAF4 ANXA2 RBBP4 MTA1 CDK5 MSN CFDP1 HSPA1A PABPC4 RRM2 CBS PPP1CB RPL24 PPP2R5C LENG8 CNOT1 RPL34 HCFC1 MLLT6 BTAF1 PRMT3 CYFIP1 PKN2 FLII AP3S1 NCOA3 SETX RPL15 BROX CIAPIN1 WDR1 RAB35 TSFM SLC4A1AP VCP FANCD2 NDUFA13 TBCB COPS5 PRKCI ZBED4 STIP1 PAPOLA ERCC5 SMU1 RRAGA SRP14 PCNP DDX17 TERF2 PPCS RPL9 TMEM33 NT5DC1 PDIA6 NONO ZNF638 DNAJB1 TCOF1 UTP15 THUMPD3 SPAG9 DDX20 HSPA4L U2SURP PSMC6 SAMM50 POLD1 BLM ARMC1 NSUN4 PPP1CA IWS1 TIMM44 RPL7A RHEB SERPINB1 TCP1 ASS1 CDK5RAP3 PGM3 ALG5 LRRC59 EPB41L2 PICALM XPO1 SF3B3 PFKL CPSF3 NVL DDX5 SMG9 PLEKHA6 PPFIA1 JMJD6 GNAS PAK4 VRK1 PSME2 KIF24 ATP5MK STRBP EFTUD2 RPL35A COX6C EIF4A1 FAM3C ARF3 TOR1AIP1 ZFR TAGLN2 VCPIP1 CD2BP2 GLO1 AARS2 HSPA4 BTF3L4 NSUN5 PHB1 CAMK2D MIF CLIC1 PPP1CC CFAP91 EBP DNAAF5 VPS26A NAT10 UBA1 YARS1 RPN2 NTMT1 ARFGAP3 ARID1A SFXN3 HMGB1 RPL7L1 ELOB ESD SKIC2 VPS53 RPS6KA1 MRPL37 POLDIP2 PDIA4 RPL27 PTP4A1 RPL26 NFRKB APOO DDX24 EIF4G2 TMEM205 BRD4 PREX1 TRPS1 MYO1B CSNK2A2 POGLUT2 CISD1 SALL2 VPS25 IDH1 SF3B2 PRPF31 LCP1 NUDC PDS5B POFUT1 ZNF512 ATP1B1 SQSTM1 DNMT1 SMARCAD1 GCN1 KIF11 EIF3F COMT NOLC1 PCIF1 GNL1 RBM26 FHOD3 EIF5B ZNF512B CARS2 ARAF SRPRB SEC23B SMAP1 CDCA2 CKAP4 THUMPD1 CTPS2 ADAR COPS2 DSG1 NOP14 RPL8 ZC3H11A CSE1L EXOSC10 NAA50 SNU13 ANXA5 PAFAH1B2 FARSA UNC45A SNRPC ARF6 PSMC5 TUBGCP3 ADSL PSMA7 UBE2M TMED9 TOP2B DARS2 RPL19 EIF3E HNRNPUL1 UBAP2L CHAF1B IMMT SLC7A1 ESYT1 CRYZ REEP5 PTPN1 ALDH2 TLN1 RNPEP RPL28 MCTS1 DHX9 TMX1 PPAN KIF23 ATP1A1 GTF3C5 FLNB TOE1 MRPS27 ENO1 BCS1L ASCC3 HK2 SURF4 PRR14L STAT1 ZMYM3 MTOR PCMT1 NR2F2 RPS25 PABPC1 PITRM1 WASHC5 YTHDF2 MAVS SPCS2 TMT1A UGP2 PSAP NAMPT RPL3 PGD PRPF3 PTBP3 AHNAK BAZ1B ATAD3B XPNPEP1 RAD50 MAP7D3 NLE1 PTPN23 PDXK HNRNPC RPS11 CDK13 ARCN1 CMYA5 ARPC4 SPEN NSRP1 COPG2 SLC25A12 RPS15A RACGAP1 RPL30 EIF4A2 STAU1 ACTR3 CDKN2AIP UTP4 PRKCA SRSF11 RALY GPI CRNKL1 SACM1L SCO1 CCDC134 KIF20B NT5DC2 HNRNPM GNA13 PRMT1 NAPA NCOR1 PLD3 HNRNPR FUS HSPA9 TUFM ZDBF2 DCPH1 COASY CNN3 TRIP12 NUCKS1 GET4 DHX38 EWSR1 NDUFS2 WAPL CHORDC1 RPSA PRPS2 CUL3 EXOSC3 PDCD10 ST13 CAMSAP1 CSTF2T YWHAZ ZNF605 PHF3 HNRNPA1 ATP5MF DBF4 FNDC3A PKN1 PPIA CCT8 RAB5A PLOD2 PRRC2C SNW1 RECQL NXF1 PEF1 BYSL ELMOD2 OSBP RPF2 GLG1 PATL1 KPNB1 DHX29 NAP1L1 GSTK1 NSDHL MCM6 ZEB2 AP1G1 PRDX2 EXOC4 CTNNA1 CCNT1 NGDN RPAP3 DNAJC10 AAAS PSMD12 BCLAF1 SEC63 ZNF292 GSTO1 SHMT2 MCCC2 LARS1 RAB13 ANXA6 RPA3 ATP1B3 VPS45 EIF3D YIF1B CYCS RHOT2 PRIM1 YWHAQ BZW2 MACROH2A2 HEATR1 RPL14 CTTN RAB18 AIFM1 RDH11 VDAC3 EIF2S2 ERO1A DDX6 PRCC SLC38A2 ZC3H13 CISD2 SLC25A15 PNO1 RDH14 MEPCE UBA2 MAT2A WDR11 BCKDK OTUB1 HDHD5 CCT7 SMC1A GPD2 CNDP2 CAPN1 DRG2 CDIPT RAB6A NT5C2 PA2G4 ILF2 ILKAP NUCLEOLIN MTX1 PRMT5 PRPSAP2 ATP5MJ CHD4 NAA25 ALDOA KPNA2 RUFY1 CLN6 VDAC2 SLC35B2 TM9SF3 NOL11 SRM MPP1 PRDX6 COQ8A CLPTM1 TRAP1 STEAP3 TEX10 RANBP2 ESS2 SLC25A5 GEMIN5 TARS2 TRIP13 SWAP70 MAP2K1 RPS19 HACL2 SNRPD3 TUBGCP2 PRKDC MYBL2 CYFIP2 MRPL21 MRPS30 RPL22 ARL8B ABCF1 TK1 MICU2 UBE2O CBLL1 RAB2A LIG1 RSRC2 ACSL3 SKP2 SSR1 MDH2 FASTKD4 YWHAG CAPZA1 AAR2 CMTR1 TIMM50 BAX SNF8 CCAR2 FKBP5 SERPINB6 S100A8 PITPNA PSAT1 ATAD3A SCAF1 ALDOC DDX27 NEK9 FLNC EMSY CHD7 DSC1 TMEM214 MCU RPS10 EP400 PLCG1 ASF1B SRCAP PTCD3 RPS7 SMC2 SNRPA DHX33 GHITM RPS5 DDB1 CDK12 LDHB NKRF MRE11 RAN TMEM165 UBN1 RCC2 UPF1 EMD LTA4H RNF168 ATP2B1 EMC4 CSTF2 PTDSS1 TNPO1 RBM27 ARPC3 CAP1 SEC31A NACA LEMD3 UFL1 PSMD7 RPS29 DIAPH1 LAMTOR1 NOP56 RUVBL2 RPL13 DEK DERA YWHAB RACK1 SMARCD2 GATAD2B RPL4 GATAD2A COG2 NUP155 PRPF38A HSPD1 SEH1L PRPSAP1 BRCA1 TNIK FSCN1 RPL11 EEF1G NCLN PRPF38B TJP1 ARL2 IMP4 PFN1 NCAPD2 NCKAP5 CAMK2G EIF3B NOC4L DNAJC11 SRP68 PPWD1 STMN1 KCTD12 SLC1A5 ADNP ESRRA ZC3H14 DLD NUP214 PRKAA1 PSMD11 CTNNBL1 DCUN1D5 GOLT1B PIP4K2A GTSE1 HNRNPU GSPT1 FKBP4 TST ARF5 MBD1 NELFA SEC22B U2AF2 CDK2 VIM EPRS1 ATP5PO MDC1 YME1L1 PRDX1 EMG1 POLR2E SNTB2 SERBP1 ZNF451 EMC7 TMPO DDX42 PGM1 TRIM28 RRBP1 FAF1 ORC2 RPL10A FEN1 BZW1 UTP18 AUP1 MACROH2A1 TPX2 TASOR2 HSD17B4 SREK1 DDT SULT1A1 SMCHD1 JUP OCIAD1 SNX1 WDR6 CHERP RNF169 KATNAL2 RPL12 BCORL1 NELFCD CCT4 SNX5 KAT6A RPRD2 KIFC1 KIAA2013 EXOSC5 SYNCRIP GNAI3 TMCO1 RPS12 DCDC1 ARL8A COPS7B TRIM33 SYNGAP1 NPM3 TIPRL DCUN1D4 RANGAP1 NBAS RPN1 MYH9 PGRMC2 UTP14A FAM162A HACD3 PIK3C3 AP1M1 GFPT1 LARS2 LPCAT3 NOC3L CTPS1 ECH1 FIP1L1 SRSF10 H2AZ2 HM13 RESF1 SEC23A GTF2I LRWD1 DDX47 PAIP1 ADH5 CNOT3 CCT6A S100A11 FKBP8 NDUFB6 BSG SF1 LAS1L MRPL48 DKC1 PDE12 RTN3 ATXN2L RIC8A CCNB1 RAB1B PKM SUPT6H PSMB3 KMT2D TKT DNAJC7 DIMT1 PAFAH1B1 PWP2 FBLL1 CYB5R3 UTP20 TALDO1 SRPK1 GFM1 SRSF3 CKAP5 ACIN1 SDE2 PSMA2 POP1 DIS3 CCDC22 SRBD1 RDX RPLP0 MCM3AP TAF9 AKR1B1 CEBPZ RBBP6 HDAC2 DIDO1 THOC1 PARP1 HLA-A SLC25A19 MLEC LDHA THOC2 GALNT2 XAB2 NOB1 NUP205 PLS3 SEC62 NANS EXOC6 ABCD3 DPM1 GLS RARS1 FDFT1 RFC3 PGM2 AHSA1 RPS27 ZNF384 ATP5F1A LPCAT1 GANAB MAP1B IPO4 SLU7 RPA2 HSP90AA1 CHD8 TFRC PHB2 DYNC1LI1 ASNS HBS1L CPSF1 ABCE1 WBP11 EIF4A3 RPL5 EMC1 LCLAT1 TOMM40 GTF2F2 PSMB1 SNAP23 SLC16A1 CNOT9 ISYNA1 ORC3 MT-CO2 DICER1 PSMB5 UGDH SCYL2 PSMD2 CUL2 CYP51A1 COPA VAMP7 PRDX3 MCM2 FDPS SNX9 NUP107 ANXA1 ISOC1 AP2A2 RFC4 BOD1L1 LAMP1 RBBP7 CYC1 CKB OBI1 PPIB ARPC1B UTP6 AHCTF1 TBL2 USP7 PAK2 YTHDF3 SEC24C APBB1 EPB41L3 CSNK2B RRP12 HIGD1A SLC25A1 SAFB CDC73 TBC1D4 STX7 CAPNS1 DDX39B XIRP2 CD2AP PI4KA ZMPSTE24 CLTC FLOT1 STX12 INTS12 DCXR PRP4K COXFA4 SPTBN1 FARSB CGN AQR RAB10 HNRNPL WDR75 STK26 TFIP11 UBR4 GNA11 RHOG RPL13A RNMT TIGAR RPL10 GTF3C4 GNL3 EHD4 TP53BP1 PLEKHG5 UTRN NDUFA6 LRRIQ1 RAB5C H1-4 G6PD SF3B6 BRI3BP KIFBP XRCC5 HAT1 JPT1 ALDH3A2 RPS23 NR3C1 PNP PHGDH NUP210 COL6A3 S100A9 RPL36 KAT7 EIF4E2 VAPA MCM5 NR2C2 IARS1 COX4I1 FAM120A HLCS SLC25A11 IGF2BP1 DHCR7 ARPC2 RRP1B CACYBP VAMP3 TP53 FECH EML4 MPC2 HNRNPH3 GTF3C2 SNRPB2 RTCA KYAT3 COPB1 DDX18 ANXA7 RAB3GAP2 GON4L UBE2N KHDRBS1 IGF2BP3 PRIM2 WIZ ANGEL2 NF1 PIP SNRPD1 NUDT19 NOL9 LUC7L3 CYB5R1 OXSR1 FLYWCH2 PSMC2 RBM10 PPP2R2A WDR82 RBM25 RAB8A HNRNPD HSP90AB1 FBXO22 RHOA ATP5F1C ITPR3 RSL1D1 MOB1B ZMYM4 HDLBP RPS14 PREP NLRP1 TXNL1 DPP3 FIGNL1 TDRD9 GDI1 NIPSNAP2 AP3M1 CCDC47 GPN1 PPA1 ACSS1 SUCLA2 PPP5C BLVRA ACADVL EBNA1BP2 WASHC4 HDAC1 PTPN11 NPEPPS ARHGEF2 PYGB MACROD1 GCLC DVL3 SCCPDH AGPAT1 NEK7 AP2S1 ZNF687 USO1 EMC3 CSDE1 PLEC KPRP CALM2 ACTN4 NOP58 RRP8 MTCH1 WDR46 CYB5B MYH14 PSMC4 RPL18 TIMM23 HPRT1 PSMD1 ETF1 NUP88 XRN1 SLC25A3 GSR ANP32B EIF2S3 TPI1 RCC1 RAB3GAP1 PPIL1 RFC2 CSNK1A1 RPS6 TAF6 FHL1 SSRP1 COPG1 ARL6IP5 DNTTIP2 PGAM1 COPS3 TRMT1L OAT ECI1 H4C1 RAB7A PRRC2B HEATR3 ATP5ME NUP50 PELP1 SART1 PDIA3 ARFGEF2 TARS1 MSH2 DHX16 NUFIP2 WDR36 CLASP1 UBTF TONSL TBL3 MTDH NAA15 HSP90B1 CHMP4B AP2M1 ELP3 RPS20 NCAPG RANBP1 VPS51 MRTO4 SDHB RNASEH2B HSD17B12 DNAH1 CAD MIPEP FUBP1 SUPT16H DSP MDN1 ARL1 SSB SUB1 MEF2D PSIP1 CPNE3 PCYOX1 CAPZA2 CDK1 AHCY IRS4 VPS16 GOT2 CCAR1 RABL6 TOR1A CSTF3 EIF2AK2 RBM14 DRG1 MAGT1 IBTK GDI2 SET CORO1C HNRNPAB BLMH TBCE CDK5RAP1 EIF3A ARID3B NSFL1C LMAN2L CUL5 TOMM22 ARHGAP1 PRC1 EZR AP2A1 SNRPB OLA1 JMJD1C SMC4 UQCC1 ETFB P4HB ECPAS ACAD9 PPP1R10 CSK ASF1A RAB5B XPO7 PFKM MAPK9 DCAKD TBC1D24 ATP5MG CKMT1A EIF2B1 ALG10 SUGP1 IPO5 EIF3M L3MBTL3 METTL1 ORC4 CIP2A GOLGB1 SNX4 OSBPL8 CHAMP1 DDRGK1 EIF2S1 IQGAP1 RER1 ZCCHC3 CAND1 MYO1C MARK2 NFATC2IP NCKAP1 RPL21 TSN NDUFS3 ERLIN2 KPNA3 COPB2 NELFB KPLCE BPTF PSMD3 PALLD SUGP2 NAE1 XPO5 ARID1B BBX LMAN1 RPA1 GNE ALDH18A1 EIF3L HSPA8 DHX15 VPS52 HNRNPA2B1 GAPVD1 DYNLL1 SRP54 HNRNPF GPATCH4 BCAP31 CHID1 GNL2 SAE1 KIF2C AP3B1 ZC3HAV1 MRPS24 PIAS2 EIF5A HARS1 PIGS AARS1 WDHD1 ILF3 NUDT21 GTF3C1 CHD1 ALDH7A1 STK39 UROD ZFP82 ATP6V1A HSDL2 ATAD5 NDUFA9 GMPPB HMGCS1 TSLIG3A PRPF40A GART NIPSNAP1 TP53RK ECHDC1 GRAMD1A HNRNPA3 PDK3 SLC25A13 HACL1 INF2 HJURP ZNF318 MORC2 VPS35 ETFA RBSN MRPS2 PDCD4 MOGS PTRH2 DNM1L FAM50A DERL1 SND1 GLUD1 KDM1A HNRNPH1 DDX3X PSMC1 WARS2 SEC24A SORD ACTR10 SIN3A SF3B1 CASP8 RPL23A SMARCA5 BCCIP SSR4 CBX1 ACTR1B ADPGK SQOR NIFK DAD1 MCM3 ZRANB2 PPP2CA GMDS TXNRD1 GTPBP4 PRPF8 PDCD5 PHF2 PSME3IP1 ESF1 WDR18 COPZ1 SLC3A2 LIN54 AK2 SEC61A1 MDH1 TM9SF2 MED27 RBM39 RPL17 DHX30 SLTM ADD3 BTF3 LETM1 AGL MTCH2 LRRC40 CBX5 TARDBP SGPL1 RBM17 PRAF2 UGGT1 ARFGAP2 VDAC1 PDPR AGPS PRPS1 FOXK1 IK AHCYL1 PC CABIN1 FANCI PPP2R1A NARS1 KARS1 PCCA TAF4 FLNA PSMD4 ZNF207 SAP130 RAB21 GPATCH1 KNOP1 FXR1 PSMA1 MAP4 DDX55 SCAMP3 GAPDH MAZ KRI1 SOAT1 MED1 TRRAP SMS PAICS ATRX YARS2 NME3 RAD18 ACOT9 CDC42 SNX27 PCBP1 SRPRA LARP1 LDAH GXYLT1 RPL29 PTBP1 POLR3A SDHA NRDC THRAP3 MCM4 ARF4 SART3 OGT MCM7 RBM12 PSMD14 FBL VPS36 GSTZ1 ALDH9A1 NUP153 PSMG2 ATP6V1H ATAD2 UBN2 VAT1 CCDC154 CMAS PSMA4 STT3A SEC13 EIF3K RPS13 MYCBP2 GOT1 SF3A3 AP2B1 AMPD2 EIF2A NUP85 ATP5PB SLFN11 SKIC8 ZMYM2 KDM3B AIMP2 ACAT1 PDK1 NIP7 LIG3 CPSF6 RAB34 PTBP2 LLGL1 NUP93 FASN SRRM2 FKBP11 KMT2C TOP2A ATAD1 SMARCA2 OCIAD2 RPS2 ACLY PRRC2A EPHX1 GCLM H1-10 TMTC3 ZFP1 COA3 SPAG7 CDAN1 DNM2 ELF2 LBR GNPNAT1 FERMT2 DDX56 VCL SMC3 GSTM3 EDC4 NCBP1 PRKACA NBN CMBL HELZ SLC2A1 SYMPK SF3A1 TYMS GALNT7 HIRA SERPINH1 NOL6 BIRC6 PAFAH1B3 LRPPRC RALA GTPBP1 PRDM15 CLUH WRNIP1 ANKRD36C IFIT5 ACACB ARHGDIA SNRPE NDC1 EXOC1 UBFD1 RUVBL1 PPM1G PSMD6 APEX1 SFXN4 CWF19L1 PFKP MAPRE1 AP3D1 RSRC1 RFC5 NOC2L YWHAE MSH6 NOP2 TPP2 PSMD13 PES1 PLRG1 MYH10 STAG2 HADHA GDPD1 HADHB EIF2B2 LYZ RPL38 LMNB1 UBE2S BCAT2 CARM1 GPKOW PSMA3 ZNF281 ATP5F1B CPNE1 ADSS2 CTH TCERG1 PDE3A WARS1 CBL RTKN PHF21A SUPT5H TUBB KIAA1671 CRKL PDLIM1 TMED7 MYBBP1A TOMM20 DYNC1H1 ZBTB2 AKR1A1 SEC61B VAPB CANX HSPH1 MPG UQCRC2 PDS5A POLD3 DAP3 CCZ1 DDX51 GMPS SAR1A ERH MTREX CNP ACTL6A XRN2 MKI67 TWF1 CFAP20 TUBG1 RIF1 PRPF6 PPP6C COIL USP48 MCCC1 SDAD1 DDX52 GOSR1 DDX21 CHAF1A MAP1LC3B RPS8 DDX10 TRIM25 ZNF250 MBOAT7 ERMP1 MGA RAB4A USP9X SLC25A4 TMED10 MGST3 ABCF2 NSD3 RRM1 RRP1 ACACA EEF1E1 LRIF1 NASP ANP32A SAFB2 HK1 TOP1 USP10 ACTR1A STT3B FXR2 ACTR2 GYS1 H1-2 RPS9 PSPC1 CAPN2 OCRL EIF4G1 PTPA INTS1 TCF20 ESYT2 FN3KRP IARS2 PITPNB VKORC1L1 PRKAG1 PSMG1 CCT5 CCT2 EIF3C CLIC4 TOX4 TTLL12 POLR2A TLK1 CLINT1 RNPS1 ERLIN1 SKIC3 MTHFD1 HNRNPA0 ATG2B SEC11A ATP6V0A1 RPS26 MPDU1 RTF1 PGAM5 PYGL PUF60 POGZ VPS29 TTF1 MTARC1 MSH3 RAB14 KIF5B GLE1 IPO9 PSME1 ATIC PCNA PGK1 EEF2 EXOSC9 PLS1 FTSJ3 EIF3H XRCC6 ABCB10 RPS3 USP14 MTA2 ADK TUBGCP4 SFPQ PPAT HINT1 MAPK1 USP36 PSME3 RPL18A KHSRP RAC1 WDR43 ATP2A2 NNT TMEM43 WDR3 KBTBD6 PCID2 API5 PDCD11 NPM1 BARD1 NMT1 BRIX1 DDX54 KTN1 RPL23 CYRIB PSMD8 PUS7 CBX3 ZNF280C CPSF7 RPL7 RAB1A LMAN2 RPS21 SLC19A1 TRAPPC3 YKT6 SLC25A6 DDOST COLGALT1 DCD RCL1 DARS1 USP24 PPP4C RPS18 CDK4 RPL32 RPS4X PFAS APRT CA2 DVL1 GSK3A SNRNP200 ELAVL1 AP1B1 CENPV RPL6 WDR70 YEATS2 BTBD8 STK38 POLR3B PSMA6 TRMT1 EEF1A2 TECR RPS24 RO60 VARS1 FAF2 CUL4B POLDIP3 HNRNPK SAP30BP MATR3 PHKA1 AFG3L2 UQCRQ KMT2A UAP1 BABAM2 MYO6 NSF CDC37 GLMN JAGN1 ARIH2 GPRIN3 RPL35 ACO2 KIF1A TPD52L2 POLA1 NSUN2 DNAJC19 CUL1 ARGLU1 COPS4 YWHAH ACOT7 CBR1 MYO1D SMARCA4 THEM6 URB2 GPX8 HUWE1 FMR1 ELP1 MACF1 SNX2 HIRIP3 EEF1A1 VTA1 NOL10 RPS16 COPS7A TSR1 SATB1 DVL2 USP39 SMAD2 SON BMS1 ALDH5A1 SARS2 KNL1 PSMB2 DHRS7B ME2 IKBIP MAGED2 MTHFD1L LANCL1 DDX39A AURKB SIRT2 IPO7 HSPBP1 G3BP1 PEBP1 STAT5B PDCD6

Column: mmc10.xlsx-SAINT_NT_Analysis_ASF1A_vs_GFP-Prey
Genes (1820): MSTO1 HK1 PIAS2 MCM2 NSD3 RPA1 TLK1 MDH1 EEF1A1 FBL MED27 PSMA7 SEC23A AP1M1 RPS16 CIAPIN1 PA2G4 HELZ NELFB WDR75 PTPN1 RO60 NLE1 ALDH9A1 NIPSNAP1 NSFL1C KIF5B MDC1 UQCRC2 SMAD2 XPO7 PPP1R10 TUBG1 ELOA CIP2A SFXN4 NCKAP1 LAMP1 DAP3 RAB4A PAFAH1B1 SMC2 RPL23A COQ8A ELP3 PTBP3 MRPS27 SCAF4 PARN RBM4 DIDO1 SPTBN1 ITGA4 COPS3 CUX1 COA3 MAP4 SLC25A11 MB21D2 BTF3L4 TMEM97 UBE2O ACIN1 TYMS PAICS WDR1 TMEM214 HARS1 ANXA1 GTF2F2 VPS13A RPL15 GSTZ1 PFN1 KAT7 SCO1 PTPN23 GANAB RPS4X SEC61B SMU1 HLA-A DCAKD PDLIM1 GNA13 ATP2B1 KRT18 UGGT1 DAD1 TRAF3 VPS45 RRAGC EXOC5 NDUFS3 NSUN4 PCYOX1 HSPA1A ARL8A PSMD12 FIGNL1 IGF2BP3 PSPC1 GOT2 SMS PSMA1 TP53 WDR11 CBLL1 MCM7 ARL8B ANP32B SRPK1 TBC1D24 KCTD12 PLOD2 PCBP1 LONP1 SLC25A12 ENO1 DHX15 NACC1 USP9X TRIM33 PTPN11 DHX30 HSP90AB1 PPA1 SDHA COPB1 SLC25A5 CMTR1 DIS3 VPS13C STAT1 STT3B SDHB MAZ FXR2 FASTKD4 PGAM5 GART PRPS1 WDR46 NAPA RSRC2 FLYWCH2 RPS20 RPL12 PRPF38A PLS3 WIZ UNC45A ATRX COL6A3 NDC1 EMC7 PSME1 GMPS SNAP23 RFC1 RPL28 TRAP1 PCID2 MAP2K1 USP14 UTP4 PCCA TSN H1-10 TWF1 S100A11 RPS15 PIGS AMPD2 FBXO4 RFC2 RPN2 OSBPL11 TNIK CYC1 TRIP11 CNP TCF20 SKIC3 DRG2 CSNK2A2 YWHAE PFKM TUBGCP3 ERCC5 RAB5A CDCA2 SYMPK TMT1A MEPCE RSRC1 ZFR ORC3 PHB1 PITPNA ZDBF2 EIF2S1 IGF2BP1 PDCD10 ESD PDK1 YKT6 MRTO4 ATP6V1H CHD8 PRKAG1 NOP2 FRYL RPL34 POLR2A MCM4 GLDC SAE1 DHCR7 RHOT2 AP2M1 HDLBP NDUFS2 PRDX3 HNRNPL SOAT1 UROD GYS1 PAIP1 ASF1A TMX1 BCKDK ABCF1 SNRPB2 MAPK15 PRCC VDAC2 SRP54 TKT BCAP31 RBBP6 PNO1 PSMC5 TRAF5 PHGDH PHB2 TRMT1L GLG1 TOE1 TMTC3 SF3A3 TLN1 RPS27L PRMT1 TMEM43 NF1 NPEPPS SERPINB1 RPL10A METTL1 VPS29 UTP20 SRRM2 DDRGK1 TAF7 XRCC6 EIF5B ARF3 SF1 VPS16 SLC25A10 MOGS AUP1 DNAAF5 MYH9 SHMT2 BLVRA PTRH2 STX7 RPS7 PRPF38B REEP5 EFTUD2 DNM1L MAP1LC3B EHD4 PRRC2A NUP155 SNRPD2 SAR1A POLR3A PAPOLA EIF4A2 SLU7 UBE2V1 RPS13 NCAPG SMARCA2 TOMM22 AHCYL1 KHSRP IARS1 RDX EIF2A ATP5MG NSUN2 FXR1 ABCE1 PWP2 CCAR1 ACTR1B SLC25A3 ACAP2 HSPH1 SRM LAMTOR1 RBM26 IRS4 RANGAP1 NOP56 PTBP2 ACTC1 CYRIB VPS26A POLR3B SRPRB NAMPT RAC1 RPL29 SNTB2 OXSR1 CISD1 ZMYM4 CDC42 IWS1 EIF2AK2 DNMT1 MSH6 HNRNPA1 KYAT3 SATB1 RPL38 MSH3 GSR RRBP1 ANK2 PSMC4 PTPA STIM1 COPG1 POLR3E PRPF31 TMEM205 MAOA KPNA3 KNL1 EIF3C HADHB EFCAB6 MKI67 NOL6 ZC3H4 EPRS1 MPC2 FIP1L1 DDT NOL10 POLR2B KIAA2013 OTULIN COPG2 COLGALT1 USP24 ATIC RECQL ACACB DDX42 HSPA9 NUP214 MRE11 GATAD2B LBR CUL4A WDR70 SNRPB ASNS ETF1 NUDC SMC4 RNPEP NBN PDS5B SNX27 TNXB RPL7 SCCPDH HNRNPU PDCD4 SCYL3 MTARC1 RAB5C CHD1 XPNPEP1 SEC13 TRAPPC3 GRK6 GTPBP4 SCAMP1 WDFY1 ASPH RRP9 JUP MRPL37 FDPS EIF3D SYNCRIP VAMP7 WDR6 THUMPD1 IK CUL2 OLA1 TPI1 MED1 SPCS2 LRIF1 ZHX1 SLK RPS27 TBL3 OCIAD1 CAPN2 MFF ZNF318 MPP1 MACROH2A1 H1-4 VDAC1 TMEM165 GPATCH4 RPL37A NDUFB6 MCM6 RBM17 CACYBP AHCTF1 EMC3 SMARCD2 HNRNPA3 MACROD1 CD2BP2 CAND1 ZNF292 PATL1 WBP11 OGFR CARS1 STRN4 VRK1 UQCRFS1 NT5DC1 TMEM33 SHROOM3 OSBP MARK2 EIF2AK3 OAT NR2F2 MAPK9 CCNB1 WAPL EIF3B CCT6A SALL2 CORO1B PRR14L PRC1 HACL1 GPS2 DPYSL2 MCCC1 CLINT1 CSE1L IKBIP EXOSC3 ALDH7A1 FMR1 TMED7 TPX2 RPL10 GTSE1 ATAD3A LUC7L3 MTDH RPL7L1 GSPT1 AGPAT1 HNRNPUL1 AKAP9 DVL3 DHX33 ARID1A ABTB2 MYBL2 CDK1 LMNB1 SFXN3 CFDP1 AQR CMYA5 LIG3 LRRC40 PSMB3 RAB10 SYNGR2 FLOT1 TAOK1 RPL19 PRPSAP1 IMP4 TANC2 CNN3 TECR SPART G6PD NANS TXNL1 NOP58 RAB3GAP1 PPP2R5C PPP2R2A NIPSNAP2 ABCB10 DCPH1 GOPC EXOC1 ZC3H18 CSK STAT5B BCCIP RPS11 GOT1 CABIN1 TUBGCP4 RAB8A SSR4 FSCN1 YWHAB CKMT1A PDE12 BLMH PKN2 EML4 CEBPZ TOR1A PRKCA UBAC2 ZMYM3 ISYNA1 DNM2 PYGB TOMM34 ILF2 OGT POGZ DERA STAU1 NPM1 HIGD1A GPI EMD BTAF1 IMMT PYGL NAA25 TBCB ATP5MK GTF3C5 RAB6A RTCA TUBB CYCS CENPV SULT1A1 SF3A1 RANBP2 RBSN ATAD5 PSMB1 TM9SF2 CPSF7 YIF1B RFC4 CCT5 ARFGAP2 APRT SMARCAD1 PKN1 WDR18 RACK1 NUP210 ATP1B1 HUWE1 STAM HSPA4 EIF3A FKBP4 FASN SON NLRP1 SMARCA1 LDHB AFG2A YTHDF3 DPP3 FKBP5 ZC3H11A ERH SKIC2 ERLIN2 PSMD2 PEBP1 PRRC2C ATP5PB GNAI3 PHKA1 PSMD3 TP53RK CSNK1A1 NCOA2 ATP6V1A SMG9 SPAG7 ACACA BRIP1 BRD4 CAMK2D IARS2 ECPAS RPSA NIFK MOB1B ARIH2 POLD1 VAPB ILKAP NUP107 NUP93 UBA1 OTOP1 TIPRL RRM1 PIKFYVE SLC16A1 MTHFD1L S100A9 UBE2N TPD52L2 GNL2 RPS12 AK2 DDX21 PDIA3 NUFIP2 RAB11FIP1 SSRP1 MACF1 PDCD6 PPP5C RSL1D1 LARS1 PPP2R5D ANO5 RABL6 PSMB2 TAF9 PRPF4 LMAN2 HMGCS1 MDN1 GTPBP1 OBI1 PKM AP2S1 ADSL CFAP20 PARD3B SCYL2 VCPIP1 RAB2A TIMM44 MVK HM13 SLC4A1AP JAGN1 EMC1 CCT7 PSMC6 NDUFA6 MTX1 ARPC4 BRIX1 RFC5 UGDH NAT10 GIT1 SDAD1 RPF2 IST1 ESYT2 PPP1CC ARPC2 SNRPD3 FAM120A THEM6 CARM1 VCL CAD PRKDC OCIAD2 VCP ARHGAP1 RPL32 CDK4 DDX6 MTCH2 PHF14 WNK1 LIG1 DNAJC11 SF3B2 CTNNA1 RTN4 PTPMT1 CCNT1 CSTF2 DDX39B THOC2 RPL22 ARID3B CMBL SLFN11 UBA2 TALDO1 ASCC3 SAP130 TK1 NEDD4 CCT3 EIF3J COPZ1 RPLP0 PSME2 RPS6KA1 PPP1CB AAAS SEC63 PPCS SRP14 TCP1 RAB14 MIPEP CDC42BPA KMT2D ALDOA PPP1R9A ANKS1A VIM CWF19L1 CPSF6 BPTF MMGT1 IPO4 FKBP8 RBBP7 TTLL12 TUFM LPCAT1 ZNF518A GEMIN4 RPS6KA3 HSP90B1 GNAS PGK1 UBE2M NUP205 SAMM50 HAUS6 CCDC134 XPO1 FLNA SNX9 STEAP3 FTSJ3 CBR1 TOP2A GTF2F1 RHOG MTOR EPHX1 LTN1 ECH1 GDI2 SRBD1 EP400 ZMYM2 CHID1 DARS2 UTP15 HACD3 RDH11 PCMT1 FERMT2 AGPS SEH1L SAFB WDHD1 RPLP1 ARFGAP1 CUL1 PLD3 SRSF3 CSTF3 SWAP70 PSMG1 PRDX2 CBX1 WDR43 WDR24 PPP1R12A ELAVL1 EXOSC9 AKAP13 MGA ZC3H14 PAK4 GMDS APEX1 ATP2A2 EIF2S3 RAB1A KLHDC4 PREP GSK3A ACSL3 PRPS2 MAP7D3 AP3M1 S100A8 CDK13 DICER1 PCNA CLASP2 MYO6 CYB5R1 PPIA HLCS GNL1 RAB3GAP2 GCLM PRKACA RBM12 ANXA7 LCP1 GHITM SLC25A1 MRPS30 TP53BP1 TOX4 RPA3 FDFT1 MCM3AP PGAM1 KIFBP RPL24 CTH RPL11 UGP2 SLC2A1 METTL13 CBS DNAJC10 IDH1 DLD HDAC1 ZNF281 INTS1 WDR81 SUGP2 KPNA2 RPN1 PEF1 NT5DC2 GSTK1 GSTM3 RPS14 RPS29 MT-CO2 CUL5 ATAD1 CDC73 ACTN4 PRRC2B NUP85 SACM1L IQGAP1 U2SURP EDC4 TFRC HDAC2 MAPRE2 CA2 RALY EZR USP47 EIF4A3 PPAN USP19 ADSS2 EIF3L CDIPT GLS OTUB1 BZW2 RTKN LPCAT3 CALM2 TOMM70 EHMT2 NCOR1 CHMP4B SPCS3 ADD3 HNRNPR BROX PIP4K2A SLC3A2 DDX5 DPM1 ACTR3 GSK3B SKIC8 PSMA2 SNX5 HNRNPA2B1 ETFB TXLNA MTREX HK2 SUCLA2 IRAK1 ELMOD2 HIRA DOCK4 DDX17 SERBP1 HNRNPM EIF4E2 DDX55 ZRANB2 DYNC1LI2 NCOR2 TOMM40 GTF2I AHNAK RDH14 IPO9 ZNF280C COPB2 BCAT2 STX12 STK38 EMSY RPL27 GNL3 KIF2C PCIF1 RANBP1 SMARCA5 KIF13B SEC11A HAT1 SERPINA12 DHX29 SSR1 PSMB5 PDCD5 RCL1 SPR ERO1A EXOC4 UNK DNAH11 ATP5MF AIFM1 EIF4G2 CHAF1B CLASP1 MSN VAT1 ARID1B NOB1 GPN1 GDI1 COPS5 TARS1 VAPA CSTF2T CBX5 INF2 NAA50 SLC25A13 NUDT19 LDHA XAB2 PRPF19 WASHC4 MRPL48 DDOST DNAJB1 VPS35 CHERP NFATC2IP CDK12 STRBP FAF2 UAP1 SND1 ENTR1 SNX4 RAP1B RUVBL2 CRNKL1 RPL35 ALDH18A1 DYNC1H1 LCLAT1 ZMPSTE24 CMAS STIP1 RPL7A CNOT1 TCERG1 UBFD1 MGST3 VTA1 CKB PRPF40A COMT CARS2 ZNF384 INTS12 RAD50 RBM25 ORC2 NME1-NME2 NUP50 CCDC22 DST NUP153 ARF6 ORC4 PSMC1 JMJD1C PSAT1 MRPL21 EHD1 GTF3C1 MTA1 PRPF8 SNRNP200 BCS1L RUVBL1 XRN2 TRIP13 MAP1B USP39 RRAGA SRSF10 TRIP12 FECH NSDHL RPL14 YWHAG EBNA1BP2 RABGGTB DNAJC7 POLD3 ZNF250 CLUH HJURP ABCF2 PSMD13 RAB21 GALNT2 DCD LMAN2L BOD1L1 ILF3 TPP2 OCRL GPRIN3 CAP1 PPFIA1 U2AF2 ME2 TCOF1 GPKOW RAB18 RPL18A SERPINH1 DYNC1LI1 ADPGK LLGL1 RPS3 NNT SORD AARS1 TRIM28 USP36 YME1L1 VPS52 NR3C1 PSIP1 SLC25A6 WDR3 RAB5B MAVS UQCRQ RIC8A MLLT6 ADAR SETX BRAF PPP2CA KIFC1 CISD2 GDPD1 CAPZA2 NELFA GNPNAT1 SEC22B DDX1 SNU13 SUPT5H ADNP LMAN1 RHOA RPL18 RPA2 NCAPG2 MATR3 UBA6 DHX9 VPS25 TMED10 CPNE1 NAP1L1 CORO1C ACSS1 PUF60 KIF1A ANXA2 FUBP1 ARPC3 ACTR2 MTCH1 NDUFA9 GLE1 SURF4 SART3 AKR1A1 TRIM25 TNPO1 FAF1 GSTO1 NUP160 LARS2 EEF1G CRACD PICALM PSME3 PSMA6 GLO1 SEC23B ADD1 CEP170 COX6C CTTN PRPF6 LARP1 ISOC1 EIF3H ARF5 UBE2S ZNF655 SFN DVL2 OGA HSPA8 DDX54 RRP1 YWHAH UBTF UBN1 ZCCHC3 CGN CRKL KRI1 HNRNPF CLIC1 TTN SFPQ RARS1 ARGLU1 ARL6IP5 RPL35A SNX2 IFIT5 AP1G1 TFIP11 NOC3L DMXL1 MMUT MRPS2 BZW1 WRNIP1 TXNRD1 PSMC2 SAP30BP DIMT1 ESRRA VAMP3 USP7 GFM1 LTA4H CLTC TUBB2B RPL21 BAX DNAJC19 SNRPD1 PSMD6 MOV10 AARS2 DSP MSH2 EPB41 NOP14 ATP5F1A ZNF512 EEF1A2 EIF3F MAPK1 CYFIP1 COG2 ALDH5A1 TOP1 NONO KMT2C YWHAQ SF3B6 RPL17 FN3KRP PPP6C HIBCH RAB7A PHF21A ACOT9 XIRP2 PRP4K PES1 HMGB1 API5 NOC4L RPL36 HCFC1 COPA TRMT1 PRDX6 BMS1 PSMD7 MYBBP1A CASP8 TRMT10C PNP ERMP1 ANXA5 DIAPH1 SMC3 PPIL1 CBX3 CHD4 RPL4 MARCHF5 SLC25A4 KIF13A YTHDF2 BCLAF1 SNRPC ESF1 SF3B1 RACGAP1 POGLUT2 KIF11 RPRD2 PGM3 PSMD4 AGL UBN2 AURKB POLDIP2 IKBKB TAGLN2 ACADVL H2AZ2 HINT1 EBP MLEC IPO8 RPL30 SARM1 NT5C2 SUB1 SF3B3 ST13 SMAP1 AP3S1 DRG1 MPG STK11IP RPL23 PRKCI SHMT1 BLM PSMD8 PDS5A GPX8 ACTR1A PALLD SKP2 WDR36 KIF23 SEC31A YARS2 DEK OSBPL8 RIF1 SRPRA GLUD1 EIF3E ACAT1 TOP2B AAR2 TAF6 UTP18 AIMP2 WARS2 VPS36 DVL1 EXOC6 DCUN1D5 NAA15 RCC2 PAK2 CLIC4 DCUN1D4 RPS15A UBR4 YEATS2 RPS24 TM9SF3 NOL9 PPP2R1A THRAP3 POLDIP3 PPIB ABCD3 FAM50A ASS1 RPL26 EIF4A1 ATP5F1B STAG2 SLC25A19 TOR1AIP1 MAP3K6 EIF3K NELFCD CPSF1 MYO1D APOO SRP68 XRCC5 ANKRD26 SAFB2 ADH5 DHRS7B COPS7A SUPT6H GCN1 BIRC6 TIMM23 PRIM2 ESYT1 FANCD2 TMED9 PABPC4 HSPBP1 CSNK2A1 KPNB1 PRKAA1 HEATR3 DNTTIP2 RPL13 UCHL1 NSF GLMN HIGD2A NCAPD2 CCAR2 RTN3 DDX20 CDAN1 FHOD1 GALNT7 EIF2B1 AKAP1 H1-2 ANP32A COPS8 LETM1 KHDRBS1 MYO1C ERLIN1 MYH14 PRDX1 RPS25 YARS1 POFUT1 ARMC1 CPSF3 TST BRI3BP SIRT2 DPYSL5 HNRNPA0 RBM27 EMG1 ATG2B HADHA SIN3A BSG HIRIP3 CAMSAP1 G3BP1 CDKN2AIP SCAF1 LAS1L CCZ1 STK39 ARFGAP3 GOLGB1 CFAP69 UTRN RPS3A RPL6 KARS1 MAGT1 CUL3 NFRKB EEFSEC JPT1 SRSF11 PLRG1 AHSA1 RPL8 MAPRE1 PIK3C3 YWHAZ NEK9 CCT8 SUGP1 PTBP1 NRDC RPL5 NOC2L DDX39A NUCLEOLIN ARHGEF12 PSMD11 CHAF1A VARS1 ALDH2 EIF2S2 EIF5A ARF4 DDX56 USP48 PPP1CA MCCC2 KNOP1 DARS1 DDX47 PPP4C SNW1 RBBP4 HNRNPAB ACLY HNRNPK MTA2 HNRNPC RPS26 HSPD1 MCM5 HACL2 RAN LANCL1 FAM3C NPTN H4C1 CTPS1 CDC37 SART1 STMN1 TBC1D4 DSG1 RPS19 TSFM SEC24A COIL BCORL1 SBF1 AFG3L2 KTN1 ATXN2L PHF3 GCLC CTNNBL1 PRIM1 KIF20B ARHGEF2 RPS5 CANX RCC1 FANCI POLA1 EEF1E1 CHORDC1 ATP1A1 LRWD1 CKAP5 HSPA4L HNRNPH1 GOSR1 TIMM50 CDK5RAP3 RAB13 GFPT1 FAM162A UTP6 MAGED2 ATP5PO SEC62 HPRT1 FLNB SGPL1 RRM2 EIF4E TTK AP1B1 EEF2 GEMIN5 COG7 CTR9 RBM14 CHAMP1 MTHFD1 ALDH3A2 STT3A DDX10 WARS1 AP3D1 SCAMP3 DDX52 SQOR PUS7 GET4 ATP6V0A1 HSDL2 AP3B1 AP2A2 CDK5 PGRMC2 ARHGDIA NKRF PPWD1 PLS1 RNMT CAPZA1 FLII RPS18 PDIA4 ARPC1B RBM39 NIP7 RAB34 EXOSC5 LIN54 MDH2 ZNF207 PFKP ATAD2 PREX1 EXOSC10 WIPI2 ALG5 ABI3BP MACROH2A2 DDX3X VPS13D STK26 KIAA1671 DCTN1 P4HB DKC1 NMT1 TSR1 ATP5F1C SFXN1 PDE3A MCM3 ARCN1 UFC1 DHX16 TOMM7 GAPDH MYH10 THOC1 BABAM2 SDE2 COASY PRAF2 BLTP3A GNA11 PDE4DIP MYO1B HSP90AA1 DCXR ZBTB2 CYP51A1 CERS2 RRP1B LRPPRC PELP1 PTCD3 GK RER1 FARSA NCOA3 PDCD11 TTLL4 MAPK3 ESS2 RPL9 LEMD3 CNOT3 DYNLL1 RBM10 ZNF638 DDX51 SYNE2 RPS21 PSMG2 WASHC5 LRRC59 GTF3C4 CUL4B SNRPE ZBED4 PSMD14 SLC1A5 EIF3M EMC4 HSD17B12 SUMO2 IPO5 KMT2A RFC3 SMC1A SLC7A5 GPD2 GATAD2A MORC3 CYB5R3 CCT2 ACOT7 PSMD1 CNDP2 SLC7A1 STUB1 CDK5RAP1 PSMA4 PFAS IPO7 PCNP MORC2 MRPS24 NOLC1 ZSWIM8 ETFA CCDC47 ACAD9 NUCKS1 TSLIG3A UQCRC1 NXF1 NCBP1 RAB11B SLC35B2 ACO2 SUPT16H NUDT21 BTF3 DDX27 XPO5 PITPNB GPATCH1 NOL11 RALA PPM1G BAZ1B MAST4 NACA AP2A1 WDR82 CD2AP RPAP3 FUS BRCA1 SORCS2 SEC24C USP10 SNF8 RPS2 DOCK5 AHCY CAPNS1 TUBGCP2 URB2 RAB35 AKR1B1 FHL1 PGM2 ZNF451 SRCAP PRPSAP2 MAT2A RPS6 ZSCAN9 UFL1 RPL13A PFKL KAT6A FEN1 TEX10 PRPF3 ZNF687 SEC61A1 PSMA3 HDHD5 RPS8 RRP8 PITRM1 CAB39 NDRG3 CKAP4 VDAC3 ELOB FARSB NARS1 SMCHD1 KDM3B PC COX4I1 PDIA6 SSB GMPPB CNOT9 RPS23 SET CYB5B CCT4 RAB9A HEATR1 RRP12 ATP1B3 BYSL ANXA6 DDX18 PI4KA TMPO DDB1 SPEN PPAT GOLT1B PRMT5 PCBP2 RPL3 RPS9 RBMX UTP14A PGD CPNE3 PARP1 MPDU1 NASP FOXK1 CAPN1 PGM1
